Gene lists read by software from the paper's tables and supplementary files (Rummagene). Names were converted to human gene symbols, whatever the organism studied; row order is not kept.

Genes (12): PAX6, GPHN, POMGNT1, RAB3GAP2, MECP2, TUBB, CPT2, SRPX2, WDR62, ATP6V0A2, ERCC1, KIF2A
Column: AIAN-25-616.nxml--ACTB
Caption: can be tested using chromosomal microarrays, while mosaicism can be tested by deep sequencing. **Table 4**  A gene panel for the genetic testing of malformations of cortical developmentCOL18A1EML1GMPPBKIAA1279MBOAT7PAFAH1B1PIK3R2RAB3GAP1SRD5A3TUBA8VLDLR

Genes (11): KIF5C, RAC1, CUL4B, GPSM2, TBC1D20, TUBB2A, MTOR, PEX1, B3GALNT2, POMGNT2, FAT4
Column: AIAN-25-616.nxml--ACTG1

Genes (11): POMK, TUBB2B, PEX13, DAG1, TCTN2, B4GAT1, NANS, KLHL15, RELN, FH, HSD17B4
Column: AIAN-25-616.nxml--ADGRG1

Genes (10): RTTN, LAGE3, NDE1, TUBB3, POMT1, PEX2, FIG4, RXYLT1, DCHS1, BMPER
Column: AIAN-25-616.nxml--AKT3

Genes (11): FKRP, TMTC3, LAMB1, CCDC88A, CRPPA, TUBB4A, SF3B4, POMT2, NEDD4L, DCX, PEX26
Column: AIAN-25-616.nxml--ARHGAP31

Genes (10): LAMC3, KATNB1, PI4KA, CCND2, DOCK6, NSDHL, FKTN, PQBP1, SMO, TP53RK
Column: AIAN-25-616.nxml--ARFGEF2

Genes (11): USP18, OCLN, KIAA0586, CIT, LARGE1, DYNC1H1, TUBA1A, RAB18, SNAP29, PIK3CA, FLNA
Column: AIAN-25-616.nxml--ARX

Genes (11): VLDLR, SRD5A3, EML1, KIFBP, TUBA8, MBOAT7, RAB3GAP1, PIK3R2, PAFAH1B1, GMPPB, COL18A1
Column: AIAN-25-616.nxml--ASPM

Paper: PMC9540929
